Paper: PMC8756622
Gene lists read by software from the paper's tables and supplementary files (Rummagene). Names were converted to human gene symbols, whatever the organism studied; row order is not kept.

Column: 12859_2021_4530_MOESM2_ESM.tsv--Symbol; 12859_2021_4530_MOESM3_ESM.xlsx-gene_results-Symbol; 12859_2021_4530_MOESM3_ESM.xlsx-gene_results_colorized-Symbol
Caption: Additional file 2. PD KGAP results in TSV format
Genes (543): AAK1 ABCC6 ABO ACE ACLY ACRV1 ADAM10 ADAM22 ADCY10 ADCYAP1R1 ADGRB1 ADGRE5 ADGRG3 ADO ADRA2C ADRB2 ADRB3 AGL AGTR2 AIRE AKR1C2 AKR1C3 AKT2 ALDOC ALK AMT AOC2 APH1B APOA2 APOE ASIC1 ATG10 ATP12A ATP2B2 ATP2B3 ATP7A AVP B3GALT1 B4GALNT1 B4GALT1 BACE1 BAG4 BAX BCL2 BDKRB1 BMP3 BMP4 BMPR2 BRCA1 BRS3 BSN BTNL2 CA1 CACNA1A CACNA1B CADM1 CALB1 CALCRL CALM3 CAMK2A CAPN1 CASP2 CASS4 CBR1 CD247 CD28 CD33 CD3E CD4 CD40LG CD5 CD80 CDH1 CDK5R1 CDK6 CDON CEBPA CEBPD CEND1 CES1 CHRM2 CHRM4 CHRNA3 CHRNA4 CHRNA6 CHRNB3 CIITA CLPX CNNM2 CNOT4 CNTLN COLQ CRHR2 CRTC1 CRY2 CSN2 CSN3 CST8 CTLA4 CTTN CXCL2 CXCR4 CYLD CYP2A13 CYP2B6 CYP2D6 CYSLTR2 DAO DAPK2 DAXX DBH DDR1 DENND4A DFFB DGKQ DISC1 DLG4 DLGAP1 DMD DMWD DNAAF1 DNAJB1 DNASE1L2 DNM1 DRD1 DRD3 DRD4 DRD5 DUSP26 DYNC1I1 EDA EFNA3 EGF EGFR EGR1 EGR3 EIF4G1 ELAVL1 ELAVL3 ELL ENTPD3 EPAS1 EPHB2 EPM2A EPOR ERBB3 ERN1 ETV1 ETV3 EVC F7 FANCC FBXO41 FGG FOSL2 FOXO4 FOXP3 FRS2 FRY FURIN FYN GAA GABBR2 GABRB2 GAN GATA2 GATA3 GBX1 GCGR GDF5 GET1 GH2 GHR GHRH GHSR GIP GIPR GJA8 GLRA2 GNA15 GNB3 GNB5 GNG13 GOLIM4 GP2 GPATCH2L GPC1 GPER1 GPR12 GPR132 GPR37L1 GPR45 GPR50 GPR63 GPR75 GPRIN2 GPT GPX3 GRAP2 GRIK2 GRIK4 GRIK5 GRIN2B GRIN2C GRK1 GRM2 GRM6 GRPR GSTM1 GSTM2 GUCY2C GYPE H2BC21 HBB HCN2 HDAC6 HEYL HIF3A HIPK2 HLA-DRA HLA-DRB1 HMGA2 HMOX1 HNF1B HNF4A HP HRH2 HRH3 HSPA1L HTR1A HTR1B HTR4 HTR6 HYDIN ID2 IDE IDUA IFNB1 IGSF9B IHH IKBKB IKBKE IL10 IL1B IL22 IL7 IL7R IRAK4 IRF5 IRGC IRX5 ITGAX ITGB2 ITIH4 JUN KAT6A KCNA1 KCNC1 KCNC3 KCND3 KCNH1 KCNJ1 KCNJ14 KCNJ6 KCNN3 KDM6B KDM8 KIT KLF9 KLHL1 KNG1 KRT75 KYNU LAG3 LALBA LBP LCN2 LEP LGMN LHX6 LIPE LMX1B LNPEP LPL LTF LY6G6D LYN LYZ LZTS1 MAFK MAMLD1 MAP1A MAP2K5 MAP3K10 MAP3K13 MAP7 MAPK4 MAPK8 MAPKAPK2 MAS1 MC1R MCOLN1 MDM2 MEF2D MGAT5 MID2 MLN MMP12 MMP2 MMP8 MNAT1 MPP2 MSRA MTHFR MTM1 MUC1 MYLK NAA11 NCK2 NCOA3 NEK1 NEUROG1 NEUROG3 NFATC3 NFIL3 NHLH1 NKX2-5 NKX6-1 NLRP3 NMBR NME5 NOD1 NOD2 NOS1AP NOTCH1 NOX4 NPC1 NR3C1 NR4A2 NRAS NRL NTN1 NTNG1 NTRK2 NTS NXPH3 OCM2 OLIG2 ONECUT2 OPRD1 OPRK1 OPRL1 OTUD7B OVOL1 OXT P2RX3 P2RY6 PAK1 PAK4 PAX2 PAX7 PDE1B PDE1C PDE7B PEAK1 PER1 PGLYRP4 PGR PHEX PIK3R3 PLA2G2A PLA2G3 PLA2G6 PLCB3 PLD1 PMAIP1 POLE2 POLI POU2F3 POU3F3 PPBP PRKAG2 PRKCD PRLR PROS1 PRX PSD PSPN PTGDR PTGER1 PTGER3 PTGS2 PTK2B PTPN6 PTPRC PTPRJ RAB27A RAB3A RAB3D RAB40AL RAC2 RAPGEF1 RARB RBMS3 RBP3 RBP4 RBPJL RDH5 RELB REM1 RFX1 RHO RIC3 RLBP1 RPGRIP1L RRP8 RS1 RUNX2 SAG SAGE1 SCAPER SCARA3 SCN10A SCN5A SCN9A SELL SEMA4F SEMA6C SERPINA1 SH3BP5 SHC1 SHC3 SHH SIK1 SIRT3 SIRT6 SLC16A8 SLC17A7 SLC18A3 SLC1A4 SLC20A2 SLC24A1 SLC25A14 SLC2A4 SLC30A10 SLC35A3 SLC5A2 SLC5A7 SLC6A13 SLC6A2 SLC6A4 SLC6A5 SLC6A6 SLC6A7 SLC9A3 SLCO1A2 SMAD3 SMPD3 SMR3A SNAI1 SNAP25 SNN SOCS2 SOCS3 SOCS7 SORBS3 SORCS3 SOX2 SP1 SP4 SPP1 SPTAN1 SRC SRGAP3 SSTR1 SSTR3 SSTR4 SSX1 ST3GAL2 ST3GAL5 ST8SIA4 STAP2 STAT3 STAT5B STRN STXBP1 SV2B SYK SYN1 SYNE2 SYNGR3 TAAR2 TAAR5 TACR1 TACR3 TAF1 TBC1D17 TDRKH TEF TERT TF TG TGFB3 TIAM1 TICAM1 TIMP2 TLR1 TLR6 TMEM212 TNFAIP3 TNFRSF13B TPO TPSG1 TRANK1 TREH TRIM10 TRPM6 TRPV5 TSHZ2 TTPA TUBB4A TXNIP TYR UBE3B UBQLN2 USP19 UST VAPB VIPR2 VWA7 WASF3 WDTC1 WFS1 WNT3 WNT4 WNT6 WNT8B XIAP ZCWPW1 ZKSCAN3 ZNF134 ZNF365 ZNF771
